Paper: PMC7711915
Source: Rummagene, which extracts columns of genes from supplementary tables. Genes are given as human symbols even where the study used another organism, and not in the table's order.

Column: jof-06-00228.nxml--Code
Caption: F. oxysporum, collected from symptomatic bean plants [22] in the production area of PGI-ALBL (**Table 1**)  Fusarium isolates used in the present study. All isolates are in the “Pathogens and Antagonists of the Laboratory Diagnosis of Pests and Diseases” (PALDPD) Collection, University of León, León, SpainF1F2F3F4F5F6F7F9F10F11F12F13
Genes (9): F3, F9, F10, F7, F5, F11, F2, F12, ATP5PF
